Paper: PMC12357864 (part 4 of 4)
Gene lists read by software from the paper's tables and supplementary files (Rummagene). Names were converted to human gene symbols, whatever the organism studied; row order is not kept.

Column: 41467_2025_63075_MOESM13_ESM.xlsx-D_EVGpro_TEAR_EV_GPEP-Genes
Genes (393): A4GALT ABHD14A ABRAXAS2 ACE ACP2 ACP3 ACP5 ACTG1 ADAM17 ADAM9 ADGRF1 ADGRG1 ADGRG2 ADGRG6 ADGRV1 AGPAT1 AGRN AHSG ALCAM ALPL ANGPT1 ANGPTL1 ANO1 ANO6 ANPEP APCDD1L APLP2 APMAP APOB APOD APOH APP ASAH1 ASPH ATF6B ATP1B1 ATP1B3 ATP6AP1 ATRN AZGP1 B3GALNT1 B3GALT5 B3GNT2 B3GNT7 B4GALT3 B4GALT4 B4GAT1 BMP1 BMP3 BPNT2 BSG BST1 BTD BTN3A3 C1GALT1C1 C1R C1RL C2 C3 C4A CADM1 CALU CAPN2 CCL28 CD14 CD302 CD38 CD44 CD55 CD59 CD63 CD74 CD82 CDCP1 CEACAM1 CEACAM5 CEACAM6 CEACAM7 CELSR2 CFB CFH CFHR2 CHST1 CHST10 CHST12 CHST3 CHST4 CHST6 CLIC1 CLN5 CLU COCH COL22A1 COL6A1 COL6A2 COL9A3 CP CPD CPQ CREB3L2 CREG1 CTNNA1 CTSB CTSC CTSD CTSF CTSH CTSL CTSV CTSZ CXADR DAG1 DMBT1 DNER DPP4 DSC2 DSG2 EEF1A1 EGFR EMC1 EMP1 ENPP1 ENPP3 ENPP4 ENTPD3 ERBB2 ERLIN1 ERO1B F12 F3 F5 FAM20A FAM3B FAM3D FAT1 FAT2 FCGRT FGFRL1 FLNB FMOD FOLH1 FOLR1 FREM3 FSTL1 FTH1 FUCA1 FUCA2 FURIN FUT2 FUT6 GAA GALNT1 GALNT11 GALNT3 GALNT5 GAS6 GBA1 GCNT2 GCNT3 GDF11 GGT1 GLA GLB1 GLB1L GLG1 GLT8D1 GNPTAB GNPTG GOLM1 GOLM2 GPNMB GPR107 GREM2 GRN GUSB GXYLT1 H6PD HEXA HLA-B HLA-C HP HRG HS6ST1 HS6ST3 HSP90AB1 HSP90B1 HSPA13 HSPG2 HYOU1 ICAM1 IDUA IFNAR1 IGF2R IGFBP3 IGSF10 INSR ITGA2 ITGA3 ITGAV ITGB1 ITGB2 JCHAIN KCNN4 KLK5 KNG1 KRT10 KRT13 KRT19 LACRT LAMB2 LAMC1 LAMP2 LAMP3 LCN2 LDHA LFNG LGALS3BP LGMN LIFR LOXL4 LPO LRG1 LRIG3 LRP1B LRP2 LTBP1 LTBP2 LTBP3 LTF LY75 LYPD2 LYPD3 MAN1A1 MAN2A2 MAN2B2 MANBA MBTPS1 MELTF METTL9 MFGE8 MGAM2 MGAT4A MGAT5 MIA3 MICA MINPP1 MME MPO MPZL1 MPZL2 MSLN MST1R MUC4 MUC5AC NAALADL2 NAXD NCSTN NDST1 NEO1 NEU1 NPTN NT5E NTN1 NTN4 NUCLEOLIN OLFM1 P4HTM PBXIP1 PCDHGA8 PCSK2 PDGFC PIGR PKDCC PLA2G15 PLOD1 PLOD2 PLOD3 PLTP PLXNB2 PON2 PON3 POTEI PPIB PPIC PPM1L PPT1 PRELP PRKCSH PRNP PROM1 PROM2 PRSS22 PRSS23 PSAP PTGFRN PTK7 PTPRC PTPRF PTPRJ PTPRS PTTG1IP PXYLP1 QPCT QSOX1 RARRES1 RCN1 RNASET2 RTN4RL1 RXYLT1 SCARB2 SCGB2A1 SCGB2A2 SEL1L SELENOP SEMA3E SERPINA1 SERPINE2 SERPING1 SERPINI1 SEZ6L2 SFRP1 SIAE SIL1 SLC15A2 SLC1A5 SLC3A2 SLC44A2 SLC5A1 SLC6A14 SLIT2 SLIT3 SMOC1 SMPD1 SOD3 SORL1 SOSTDC1 SPARCL1 SPINT2 SPRING1 SRPRA ST3GAL1 ST3GAL4 ST3GAL6 ST6GALNAC6 STAU1 STEAP4 STIM1 STT3B SULF1 SULF2 SUN2 SYPL1 TACSTD2 TFPI2 TGFB2 TGFB3 THBS1 THSD4 TIMP1 TINAGL1 TLR2 TM2D1 TM2D3 TM9SF3 TMED4 TMEM59 TMEM87A TMEM87B TMPRSS11B TMPRSS2 TNFSF10 TNFSF13 TOR1AIP2 TOR1B TOR2A TPST2 TRIL TSPAN1 TSPAN13 TSPAN3 TSPAN6 TSPAN8 TXNDC15 TXNDC16 UGGT2 UPK3BL1 USO1 VSIG10L VSIR VTN VWA1 VWA2 XYLT1

Column: 41467_2025_63075_MOESM15_ESM.xlsx-D_GPEP_TES-Genes
Genes (12): ACRBP ANO7 CRISP3 ELSPBP1 IZUMO4 PLAUR SCGB2A1 SLIT1 SPACA1 SPINT4 TGM4 ZPBP

Column: 41467_2025_63075_MOESM15_ESM.xlsx-E_EVGpro_VC_GPEP-Gene
Genes (20): ADAM9 B4GAT1 BCAM BGN CPM DPP4 FAM3B FUT2 LIPA LTF MGAM MSLN MUC6 PLA1A PLBD1 PON3 PRELP SERPINA3 SLC3A2 SLC44A2

Column: 41467_2025_63075_MOESM15_ESM.xlsx-F_GPEP_ENRICHINCLUSTER-Genes; 41467_2025_63075_MOESM18_ESM.xlsx-Fig7C-Genes; 41467_2025_63075_MOESM18_ESM.xlsx-Fig7D-Genes; 41467_2025_63075_MOESM18_ESM.xlsx-Fig7E-Genes
Genes (29): ACRBP ANO7 ANPEP APMAP CD47 CLIC1 CXADR DKK3 DPP4 EXT2 GDF11 GRN ITIH4 LIPH MME NCSTN NPC2 OSMR PCDH7 PDGFRL PLA1A PLA2G15 PRELP RAB4B SBSPON SERPINA3 SPPL2A TMEM87B TSPAN6

Column: 41467_2025_63075_MOESM18_ESM.xlsx-Fig2G-UC
Genes (1159): A4GALT AARS1 ABHD14A ABHD14B ABRACL ACAP1 ACAT2 ACE ACLY ACP3 ACP5 ACR ACRBP ACTA1 ACTB ACTC1 ACTG1 ACTN1 ACTN4 ACTR1A ADAM10 ADAM15 ADAM7 ADAM9 ADAMTS1 ADGRG1 ADH5 ADPGK AGR2 AGRN AGT AHCY AHCYL1 AHSG AK1 AKAP3 AKAP4 AKAP7 AKR1A1 AKR1B1 AKR7A2 ALAD ALB ALDH1A1 ALDH1A3 ALDH7A1 ALDH9A1 ALDOA ALDOC ANGPT1 ANOS1 ANP32A ANPEP ANXA2 ANXA5 ANXA6 AOC1 AP1B1 AP1G1 AP2A1 AP2A2 AP2M1 APEH APLP2 APOA1 APOA2 APOA4 APOD APOE APP APRT ARCN1 ARF1 ARF3 ARF6 ARHGAP21 ARHGDIA ARPC4 ARPC5L ASAH1 ASPH ASRGL1 ASS1 ATP2A1 ATP6AP1 ATP6AP2 ATP6V1B2 AZGP1 B2M B3GAT3 B3GNT9 B4GALT1 B4GALT4 B4GAT1 BAG5 BANF1 BCAN BGN BKGD BLVRB BMP1 BMP5 BMP6 BMP7 BMP8A BMP8B BSPH1 BTD BTF3 BTF3L4 C1GALT1C1 C1QTNF1 C1R C1RL C1orf56 C3 C4B C9 CA11 CA2 CA4 CA6 CABYR CACYBP CALM1 CALM2 CALM3 CALR CALU CAMK2D CAMK2G CAMP CAND1 CANT1 CANX CAP1 CAPN1 CAPN2 CAPN5 CAPNS1 CAPS CAPZA1 CAPZA2 CAPZB CARD11 CARS1 CBR1 CCDC112 CCDC6 CCDC66 CCDC7 CCN1 CCN3 CCT2 CCT3 CCT4 CCT5 CCT6A CCT7 CCT8 CD177 CD38 CD44 CD59 CD74 CD9 CDC37 CDC42 CDH1 CEP350 CERT1 CES5A CFAP43 CFB CFL1 CHGB CHID1 CHMP4B CHST11 CKB CLIC1 CLIC4 CLMN CLN5 CLSTN1 CLSTN3 CLTA CLTC CLTCL1 CLU CMPK1 CNDP2 CNP COASY COL11A2 COL18A1 COL4A5 COL6A1 COL6A2 COL8A1 COLEC12 COMP COMT COPA COPB1 COPB2 COPE COPG1 COPZ1 CP CPAMD8 CPD CPE CPM CPQ CPVL CPZ CRABP2 CRIM1 CRISP1 CRISP3 CRISPLD2 CRKL CRTAC1 CRTAP CRYAB CRYBG1 CRYL1 CRYZ CSNK2A1 CSNK2A2 CSNK2B CSRP1 CST2 CST3 CST4 CSTB CTBS CTPS2 CTSA CTSB CTSC CTSD CTSF CTSH CTSL CTTN CUL3 CUL9 CUTA CYB5R1 CYB5R3 CYLC1 CZIB DAG1 DAZAP1 DCD DCN DCTN1 DCTN2 DCTN4 DCXR DDB1 DDOST DDRGK1 DDT DDTL DDX21 DEFB127 DEFB129 DENND4C DIABLO DKK3 DLC1 DMBT1 DMXL1 DNAH17 DNAJB1 DNAJB11 DNAJB9 DNAJC3 DNASE1L1 DNASE2 DNM2 DNM3 DOP1B DPP4 DPP7 DSC1 DSTN DYNC1H1 DYNC1I2 DYNC2H1 DYNLL1 DYNLL2 DYNLRB1 DYNLT1 ECM1 EDA EDDM3A EDDM3B EEF1A1 EEF1B2 EEF1D EEF1G EEF2 EFEMP2 EFNA1 EFNA4 EIF1AX EIF1AY EIF2B3 EIF2S1 EIF2S3 EIF3A EIF3B EIF3C EIF3CL EIF3D EIF3E EIF3F EIF3G EIF3H EIF3I EIF3J EIF3K EIF3L EIF3M EIF4A1 EIF4A2 EIF4E EIF5A EIF5B ELOC ELSPBP1 EMC10 EML2 ENO1 ENPP4 ENTPD6 EPHX2 EPRS1 ERAP1 ERLEC1 ERO1A ERP44 ESD ETF1 EWSR1 EXTL2 EZR F2 FAM135A FAM177A1 FAM3B FAM3C FAM3D FARSA FARSB FASN FBLN1 FBLN7 FBP1 FCGBP FDPS FKBP15 FKBP4 FLG FLG2 FLNB FMOD FN1 FNBP1L FREM1 FSTL1 FTH1 FUCA1 FUCA2 FUS FUT3 FUT6 FUT8 GAA GALC GALE GALM GALNT1 GALNT12 GALNT2 GALNT4 GANAB GAPDH GAPDHS GARS1 GAS1 GAS6 GBA1 GC GCNT2 GDF15 GDI1 GDI2 GFPT1 GGT1 GLA GLB1 GLG1 GLO1 GLRX3 GLUL GMDS GMPPB GMPR GNB1 GNB2 GNPTG GPC1 GPC3 GPC4 GPC6 GPD1L GPHN GPS1 GPX3 GPX4 GRB2 GREM1 GRIN2A GRN GSN GSPT1 GSR GSTM1 GSTM2 GSTM3 GSTM4 GSTO1 GSTP1 GSTZ1 H2AC1 H2AC25 H2AC6 H2AZ1 H2AZ2 H2BC1 H2BC11 H2BC12 H2BC12L H2BC14 H2BC15 H2BC17 H2BC18 H2BC21 H2BC3 H2BC5 H2BC8 H2BC9 H3-3A H3C3 H4C11 H6PD HABP2 HAGH HDLBP HEBP2 HEXA HEXB HGD HHIPL2 HINT1 HIVEP1 HLA-A HLA-B HLA-C HLA-E HMGB1 HMGB2 HNMT HNRNPK HOMER2 HPRT1 HRG HS6ST1 HSP90AA1 HSP90AB1 HSP90B1 HSPA13 HSPA1A HSPA1B HSPA2 HSPA4 HSPA4L HSPA5 HSPA8 HSPB1 HSPG2 HSPH1 HTRA1 HYOU1 IDH1 IDI1 IDS IDUA IFT25 IGF2R IGFBP2 IGFBP3 IGFBP4 IGFBP5 IGL IL20 IL33R IL6ST IMPDH2 INHBB IPO5 IPO7 IQGAP1 IST1 ITFG1 ITIH2 ITIH4 ITIH5 ITM2B ITPA IZUMO4 KARS1 KCP KHDRBS1 KIAA0319L KIF21A KIF24 KIF3C KIF5C KLHL7 KLK11 KLK2 KLK3 KNG1 KPNA4 KPNB1 KRAS KRT1 KRT10 KRT14 KRT16 KRT18 KRT2 KRT5 KRT6A KRT6B KRT8 KRT9 LACTB LAMA3 LAMA5 LAMB2 LAMC1 LAMP1 LAP3 LBP LCN15 LCN2 LCP1 LDLR LEFTY1 LFNG LGALS1 LGALS3 LGALS3BP LGMN LIFR LIPA LIPG LMAN1 LPL LRG1 LRPAP1 LSM5 LSR LTBP1 LTBP3 LTF LYPLA1 LYZL6 MACF1 MAMDC2 MAN1A1 MAN2A1 MANBA MAP2K1 MAPK1 MAPRE1 MAT2A MATN2 MATN3 MATN4 MCFD2 MCTS1 MDK MESD METAP2 METRN MFAP4 MGAT1 MIA3 MIF MINPP1 MLEC MME MMP2 MMP7 MOGS MOV10 MPI MPST MSLN MSMB MTCL2 MTHFR MTPN MUC5B MUC6 MVP MX1 MXRA5 MYH10 MYH9 MYL12A MYL12B MYL6 MYO1C MYO1E MYO6 NAAA NACA NACA2 NAGA NAGK NAMPT NANS NAP1L1 NAP1L4 NAPA NARS1 NAXD NBL1 NDRG1 NDRG2 NEB NECTIN2 NEU1 NHLRC2 NIBAN1 NID1 NID2 NME1 NME2 NME3 NOMO2 NPC2 NPEPPS NPM1 NPNT NPTXR NRDC NRP1 NRXN1 NRXN3 NSF NT5C1B NT5C2 NTN1 NTN4 NUCB1 NUCB2 NUCLEOLIN NUDC NUDT2 OAF OAS2 OGFOD3 OLA1 OLFML3 OR4N2 ORM2 OS9 OSTF1 OTUB1 P3H4 P4HB PA2G4 PABPC1 PAEP PAFAH1B2 PAFAH1B3 PAICS PAIP1 PARK7 PARP2 PATE1 PATE2 PBXIP1 PCBD1 PCBP1 PCDH1 PCDH7 PCED1A PCLO PCMT1 PCYT2 PDCD6IP PDGFA PDGFC PDGFRL PDIA3 PDIA4 PDIA5 PDIA6 PDIK1L PDXK PEA15 PEBP1 PEPD PFKL PFKP PFN1 PGA5 PGAM1 PGC PGD PGK1 PGK2 PGM1 PGM3 PGRMC1 PHF20L1 PHGDH PHPT1 PIGR PIP PITHD1 PKM PLA1A PLA2G2A PLA2G7 PLAT PLBD1 PLBD2 PLD3 PLG PLOD1 PLOD2 PLOD3 PLXNA2 PM20D2 PNPO PON2 PON3 PPA1 PPIA PPIB PPIC PPM1A PPM1G PPP1CB PPP1CC PPP1R7 PPP2CA PPP2CB PPP2R1A PPP3CA PPP3R1 PPT1 PRAMEF12 PRAMEF7 PRAMEF8 PRCP PRDX1 PRDX2 PRDX4 PRDX5 PRDX6 PRELP PRKACA PRKAR2A PRKCD PRKCSH PRKDC PRLR PROC PRPS1 PRPS2 PRPSAP1 PRPSAP2 PRSS1 PRSS2 PRSS22 PRSS8 PSAP PSCA PSMA1 PSMA2 PSMA3 PSMA4 PSMA5 PSMA6 PSMA7 PSMA8 PSMB1 PSMB4 PSMB6 PSMC1 PSMC3 PSMC6 PSMD1 PSMD2 PSMD4 PSMD5 PSME1 PSME4 PSMF1 PTGDS PTGES3 PTGR1 PTN PTPRF PTPRK PTPRS PURA PXDN PXYLP1 PYGB PYGL QPCT QRICH2 QSOX1 RAB10 RAB11B RAB14 RAB1A RAB1B RAB27A RAB27B RAB2A RAB3B RAB3D RAB7A RABL6 RAC1 RACK1 RAI1 RALB RAN RAP1B RARRES1 RASEF RBP4 RCN1 RCN2 RDX REG3G REPS1 REPS2 RGL4 RHOA RHOC RNASE13 RNASE4 RNF112 RNH1 RNPEP RO60 RPL10 RPL10A RPL10L RPL11 RPL12 RPL13 RPL15 RPL17 RPL18 RPL22 RPL23 RPL23A RPL26 RPL27 RPL3 RPL30 RPL31 RPL34 RPL4 RPL5 RPL6 RPL7 RPL7A RPL8 RPLP0 RPLP1 RPLP2 RPN1 RPN2 RPS12 RPS13 RPS14 RPS15A RPS16 RPS17 RPS18 RPS2 RPS20 RPS25 RPS27 RPS27A RPS3 RPS3A RPS4X RPS4Y1 RPS5 RPS6 RPS7 RPS8 RPSA RRBP1 RUVBL1 RUVBL2 S100A10 S100A11 S100A7 S100A8 S100A9 SARS1 SCGB1D2 SCGB2A1 SCGB2A2 SCPEP1 SCRN1 SCUBE2 SDC1 SDC2 SDCBP SDF2L1 SDF4 SEC23B SELENBP1 SELENOF SELENON SELENOP SEMA3B SEMA3C SEMA3D SEMA3F SEMG1 SEMG2 SERBP1 SERPINA1 SERPINA3 SERPINA4 SERPINA5 SERPINB6 SERPINF2 SERPING1 SERPINI1 SET SETSIP SFN SFRP1 SFRP5 SIL1 SKP1 SLC3A2 SLC44A4 SLIT2 SLIT3 SLPI SMARCA1 SMOC2 SMPD1 SMPDL3A SMS SNAP47 SND1 SNED1 SNRPD3 SNX18 SNX2 SNX9 SOD3 SORD SORL1 SORT1 SOSTDC1 SPAG11A SPAG11B SPANXB1 SPANXC SPARCL1 SPATA18 SPCS3 SPESP1 SPINK2 SPINT3 SPINT4 SPOCK1 SPOCK2 SPOCK3 SPON2 SPTAN1 SRI SRPK2 SRPRA SRRM1 SRSF1 SRSF2 SRSF5 SSNA1 SSR4 ST13 ST14 ST3GAL1 ST6GALNAC4 STARD10 STAT1 STIP1 STK24 STK31 STXBP2 SUCO SUGT1 SULT1A1 SULT2B1 SUMF2 SYNCRIP SYNE1 SYT7 SYTL1 SYTL4 TAF15 TAGLN2 TAOK1 TAOK2 TAOK3 TCP1 TEX101 TFF3 TFG TGFB1 TGFBR3 TGM2 TGM4 THBS1 THBS2 THBS4 THSD4 TIMP1 TIMP2 TIMP3 TINAGL1 TJP1 TJP2 TKFC TKTL1 TLN1 TLR2 TMCC3 TMED10 TMED3 TMED4 TMED5 TMED7 TMEFF2 TMEM59 TMOD3 TMPRSS2 TNFSF10 TNFSF13 TOM1L1 TOR1A TOR1AIP2 TOR1B TPI1 TPM4 TPP1 TPP2 TPST2 TPT1 TRIM55 TRPM6 TSN TSNAX TTC17 TTLL12 TTR TUBA1C TUBA3C TUBA3D TUBA4A TUBB TUBB4A TUBB4B TUBG1 TUFM TWF1 TWSG1 TXN TXNDC16 TXNDC17 TXNL1 TYK2 U2SURP UBA1 UBA3 UBE2D2 UBE2D3 UBE2K UBE2L3 UBE2N UBR4 UCHL3 UGDH UGGT1 UGGT2 USO1 USP14 USP4 USP5 USP7 UXS1 VARS1 VCP VDAC2 VEGFA VMO1 VPS29 VPS35 VPS37C VSTM2L VTN VWA1 WARS1 WASHC2A WASHC2C WASHC4 WASHC5 WDR1 WFDC2 WNT5A XPO7 XYLT2 YWHAB YWHAE YWHAG YWHAQ YWHAZ ZBTB39 ZFPM2 ZG16B ZNF219 ZNF227

Column: 41467_2025_63075_MOESM18_ESM.xlsx-Fig2G-EVGpro
Genes (1548): A2M A4GALT AAMP AARS1 AARSD1 ABHD14A ABHD14B ABI1 ABLIM1 ABLIM3 ABRACL ABTB3 ACAT2 ACE ACE2 ACLY ACO1 ACP1 ACP2 ACP3 ACP5 ACP6 ACR ACRBP ACTA1 ACTB ACTBL2 ACTG1 ACTN1 ACTN2 ACTN4 ACTR1A ACTR2 ACTR3 ADAM10 ADAM15 ADAM17 ADAM28 ADAM7 ADAM9 ADAMTS1 ADAMTS5 ADAMTSL1 ADAMTSL2 ADGRG1 ADGRG2 ADH5 ADK ADPGK ADSL ADSS2 AEBP1 AGA AGL AGPAT1 AGR2 AGRN AGT AHCY AHCYL1 AHCYL2 AHNAK AHSA1 AHSG AIMP2 AK1 AKAP13 AKAP3 AKR1A1 AKR1B1 AKR7A2 ALAD ALB ALDH1A1 ALDH1A3 ALDH7A1 ALDH9A1 ALDOA ALDOC ALOX15B AMPD3 ANG ANGPT1 ANGPTL4 ANOS1 ANP32A ANP32B ANP32E ANPEP ANXA1 ANXA11 ANXA2 ANXA3 ANXA4 ANXA5 ANXA6 AOC1 AOX1 AP1B1 AP1M1 AP1M2 AP2A2 AP2M1 APEH APIP APLP2 APMAP APOA1 APOA4 APOD APOE APOH APP APRT ARCN1 ARF1 ARF3 ARF6 ARFGEF1 ARHGAP1 ARHGDIA ARHGDIB ARL3 ARPC1A ARPC1B ARPC2 ARPC3 ARPC4 ARSA ARSK ASAH1 ASPH ASRGL1 ASS1 ASXL2 ATG3 ATG7 ATIC ATP5F1B ATP6AP1 ATP6AP2 ATP6V1A ATP6V1B2 ATP6V1C1 ATR ATRN AZGP1 AZU1 B2M B3GAT3 B3GNT3 B3GNT9 B4GALT1 B4GALT3 B4GALT4 B4GALT7 B4GAT1 BABAM2 BANF1 BAZ2A BCAM BCAN BGN BKGD BLVRA BLVRB BMP1 BMP7 BMP8A BMP8B BPI BPNT2 BRK1 BROX BTD BTF3L4 C1GALT1 C1GALT1C1 C1QTNF1 C1R C1RL C1S C1orf56 C3 C4B_2 C5 C7 C9 CA1 CA11 CA14 CA2 CA4 CA6 CAB39 CACNA1C CACNA1D CACNA1S CACYBP CALM1 CALM2 CALM3 CALR CALU CAMK2B CAMK2D CAMK2G CAMP CAND1 CANT1 CANX CAP1 CAPG CAPN1 CAPN2 CAPN5 CAPNS1 CAPS CAPZA1 CAPZA2 CAPZB CBL CBR1 CCDC66 CCDC8 CCN1 CCN3 CCN5 CCS CCT2 CCT3 CCT4 CCT5 CCT6A CCT7 CCT8 CD14 CD177 CD38 CD44 CD59 CD63 CD74 CD81 CD82 CD9 CDA CDC37 CDC42 CDCP1 CDH1 CDH22 CELSR2 CEP290 CEP350 CERT1 CES5A CFAP43 CFB CFL1 CHGB CHI3L2 CHID1 CHPF CHPF2 CHST11 CHST14 CKAP4 CKB CKM CLC CLEC3A CLIC1 CLIC4 CLMN CLN5 CLSTN1 CLSTN2 CLSTN3 CLTC CLTCL1 CLU CMPK1 CNDP2 CNP CNTN3 CNTN4 CNTNAP2 COASY COCH COL18A1 COL22A1 COL4A1 COL4A2 COL4A5 COL4A6 COL6A1 COL6A2 COL8A1 COL9A2 COLEC12 COMP COMT COMTD1 COPA COPB1 COPB2 COPG1 COPZ1 CORO1A CP CPAMD8 CPB1 CPB2 CPD CPE CPM CPNE1 CPNE3 CPQ CPVL CPZ CRABP2 CRACR2A CREG1 CRIM1 CRISP1 CRISP3 CRISPLD2 CRKL CRTAC1 CRTAP CRYAB CRYL1 CRYM CRYZ CSE1L CSF1 CSNK2A1 CSNK2A2 CSNK2B CST3 CST4 CSTB CTBP1 CTBS CTH CTNNA1 CTSA CTSB CTSC CTSD CTSF CTSG CTSH CTSL CTSO CTSS CTSZ CTTN CUL2 CUL3 CUTA CYB5R1 CYB5R2 CYB5R3 CYRIB CZIB DAG1 DARS1 DBNL DCN DCTN1 DCTN2 DCXR DDAH1 DDI2 DDOST DDRGK1 DDT DDX23 DDX3X DDX3Y DEFA1B DEFA3 DEFB129 DEFB131A DEFB132 DIP2B DIPK2A DKK3 DMBT1 DMXL1 DNAH10 DNAJA2 DNAJB1 DNAJB11 DNAJB9 DNAJC10 DNAJC3 DNASE2 DNHD1 DNM1L DNM2 DNM3 DOP1B DPP4 DPP7 DSTN DTX4 DYNC1H1 DYNC1I2 DYNLL1 DYNLL2 DYNLRB1 DYNLRB2 DYNLT1 ECM1 EDDM3A EDDM3B EEF1A1 EEF1B2 EEF1D EEF1G EEF2 EFCC1 EFEMP1 EFEMP2 EFNA1 EFNA4 EHD1 EIF2B2 EIF2B4 EIF2B5 EIF2S1 EIF3A EIF3B EIF3C EIF3CL EIF3D EIF3F EIF3L EIF3M EIF4A1 EIF4A2 EIF4E EIF5 EIF5A EIF5AL1 EIF5B ELANE ELOC ELSPBP1 EMC10 EMD EMILIN2 EMILIN3 EML2 ENG ENO1 ENOPH1 ENPP1 ENPP3 ENPP4 ENTPD5 ENTPD6 EPHA5 EPHX2 EPRS1 EPS8L2 ERAP1 ERI3 ERLEC1 ERLIN2 ERO1A ERP29 ERP44 ESD ETF1 EXT2 EXTL2 EZR F11R F2 F9 FABP5 FAM135A FAM177A1 FAM20C FAM234A FAM3B FAM3C FAM3D FARSB FASN FAT2 FBLN1 FBLN2 FBLN5 FBLN7 FBN2 FBP1 FBXO3 FCGBP FCGRT FCRLB FDPS FERMT3 FGR FKBP11 FKBP15 FKBP4 FLNA FLNB FMOD FN1 FREM1 FRMD4B FST FSTL1 FTH1 FTL FUCA1 FUCA2 FURIN FUT3 FUT6 FUT8 FYN G3BP2 G6PD GAA GALC GALE GALM GALNS GALNT1 GALNT12 GALNT18 GALNT2 GALNT4 GALNT6 GANAB GAPDH GAPDHS GARS1 GAS1 GAS6 GASK1B GBA1 GBE1 GBF1 GC GCA GCNT2 GDF15 GDI1 GDI2 GET3 GFPT1 GFUS GGT1 GINM1 GLA GLB1 GLB1L GLCE GLG1 GLO1 GLRX GLT8D1 GLUL GMDS GMFB GMPPA GMPPB GMPR GMPR2 GNAI2 GNB1 GNB2 GNG12 GNMT GNPNAT1 GNPTG GNS GP2 GPC1 GPC3 GPC4 GPC6 GPD1L GPHN GPI GPR179 GPRC5C GPS1 GPX1 GPX3 GPX4 GRB2 GREM1 GREM2 GRHPR GRIN2A GRN GRSF1 GSN GSPT1 GSR GSTK1 GSTM1 GSTM2 GSTM3 GSTO1 GSTP1 GSTT2 GSTT2B GSTZ1 GSX2 GTPBP1 GTPBP2 GUSB GXYLT1 GYG1 GYS1 H1-2 H1-3 H1-4 H2AC12 H2AC14 H2AC15 H2AC18 H2AC20 H2AC21 H2AC25 H2AC4 H2AC6 H2AC7 H2AJ H2AZ1 H2AZ2 H2BC1 H2BC11 H2BC12 H2BC12L H2BC13 H2BC14 H2BC15 H2BC17 H2BC18 H2BC21 H2BC26 H2BC3 H2BC5 H2BC6 H2BC9 H3-3A H3-4 H3C12 H3C15 H4C3 H6PD HABP2 HBA1 HBB HBD HCK HDDC2 HDLBP HEBP2 HEXA HEXB HGD HINT1 HK3 HLA-A HMGB2 HNMT HNRNPD HNRNPK HPN HPRT1 HPX HRAS HRG HS3ST1 HS6ST1 HSP90AA1 HSP90AB1 HSP90B1 HSPA13 HSPA1A HSPA1B HSPA1L HSPA2 HSPA4 HSPA4L HSPA5 HSPA8 HSPB1 HSPG2 HSPH1 HTRA1 HTRA4 HYOU1 IAH1 IDH1 IDI1 IDS IDUA IFI30 IFITM3 IFNAR2 IFT25 IGFALS IGFBP2 IGFBP4 IGFBP5 IGL IGLL1 IGLL5 IL1R1 IL20 IL33R IL6ST IMPDH2 INHBB IPO5 IQGAP1 IRF2BPL IRF6 ISLR ITFG1 ITIH2 ITIH4 ITIH5 ITLN1 ITM2B ITPA IZUMO4 JCHAIN JUND KCP KCTD14 KIAA0319L KIF21A KIF5A KIF5B KIF5C KLK11 KLK2 KLK3 KMT5C KNG1 KPNA5 KPNA6 KPNB1 KRAS KRT1 KRT10 KRT14 KRT15 KRT16 KRT17 KRT19 KRT2 KRT8 KRT9 LAMA3 LAMA5 LAMB2 LAMC1 LAMP1 LAMP2 LANCL1 LAP3 LARGE1 LARGE2 LARS1 LBP LCN15 LCN2 LCP1 LDHB LDLR LEFTY1 LFNG LGALS1 LGALS3BP LGMN LHFPL3 LHX4 LIFR LIPA LIPG LIPH LIPI LMAN1 LMAN2 LPCAT2 LPL LPP LRG1 LRRC26 LRRC37A LRRC37A2 LRRC37A3 LSM14A LSM5 LSR LTA4H LTBP3 LTBP4 LTF LY6L LYN LYPD6B LYPLA1 LYPLA2 LYZ MACROH2A1 MAMDC2 MAN1A1 MAN1B1 MAN2A1 MAN2B2 MANBA MANEAL MAP2K1 MAP2K4 MAPK1 MARS1 MAT2A MAT2B MATN2 MATN3 MATN4 MAZ MBTPS1 MCFD2 MCTS1 MDH2 MDK MED1 MED30 MESD METAP2 METRN METRNL MFAP4 MFGE8 MGAM MGAT1 MGAT2 MGAT4B MIA3 MIF MINPP1 MLEC MLLT6 MLPH MME MMP15 MMP2 MMP7 MNDA MOGS MPI MPO MPST MS4A14 MSLN MSMB MSN MST1 MTAP MTHFD1 MTHFR MTPN MUC6 MVP MXRA5 MYDGF MYG1 MYH10 MYH9 MYL12A MYL12B MYL6 MYO18A MYO1E MYO1F MYO6 NAAA NAGA NAGK NAGLU NAMPT NANS NAP1L1 NAP1L4 NAPA NARS1 NAXD NAXE NCF1 NCKAP1 NDNF NDRG1 NDRG2 NECTIN2 NEO1 NEU1 NIBAN1 NID1 NID2 NIT1 NMD3 NME1 NME3 NOMO2 NOP56 NOS1 NPC2 NPDC1 NPEPPS NPM1 NPNT NPR3 NRBP1 NRCAM NRDC NRP1 NRXN1 NRXN2 NRXN3 NSF NT5C2 NTN1 NTN4 NUCB1 NUCB2 NUCLEOLIN NUDC NUDT2 NUDT9 NUP62 NUTF2 NXPE3 OAF OLA1 OLFM4 OLFML3 OPCML ORM2 OS9 OSBP OSBP2 OSBPL9 OSTF1 OTUB1 OTUD7A OVCH2 OXSR1 P3H1 P3H4 P4HB PA2G4 PABPC1 PABPC4 PACSIN2 PADI4 PAEP PAFAH1B1 PAFAH1B2 PAFAH1B3 PAICS PAIP1 PAM PAPPA PAPPA2 PARK7 PARP4 PATE1 PATE2 PATE3 PATE4 PBXIP1 PCBD1 PCBP1 PCBP2 PCDH1 PCDH7 PCDHB2 PCED1A PCLO PCMT1 PCNA PCOLCE PCSK6 PCYT2 PDCD4 PDCD6IP PDF PDGFA PDGFC PDGFD PDGFRL PDIA3 PDIA4 PDIA5 PDIA6 PDLIM5 PDXK PDZD8 PEA15 PEBP1 PEBP4 PEPD PFAS PFKL PFKM PFKP PFN1 PFN2 PGA5 PGAM1 PGAP6 PGC PGD PGK1 PGK2 PGLS PGLYRP1 PGLYRP2 PGM1 PGM3 PGRMC1 PHGDH PHPT1 PI15 PIGR PIGX PIP PIP4K2C PITHD1 PKM PLA1A PLA2G15 PLA2G2A PLA2G3 PLA2G7 PLAA PLAT PLBD1 PLBD2 PLG PLOD1 PLOD2 PLOD3 PLPP1 PLTP PLXDC2 PLXNA2 PM20D2 PMM2 PNPT1 PODXL POFUT2 POGLUT1 POMGNT1 PON1 PON2 PON3 PPA1 PPIA PPIB PPIC PPM1H PPP1CA PPP1CB PPP1CC PPP1R7 PPP2CA PPP2CB PPP2R1A PPP2R2A PPP3CA PPP4C PPP4R1 PPT1 PPT2 PRADC1 PRCP PRDX1 PRDX2 PRDX4 PRDX5 PRDX6 PRELP PREP PRKACA PRKAR2A PRKCSH PRLR PROC PROM1 PROM2 PROS1 PRPF40A PRPS2 PRPSAP2 PRSS1 PRSS22 PRSS23 PRSS3 PRSS8 PRTN3 PSAP PSMB1 PSMB4 PSMC3 PSMC5 PSMC6 PSMD1 PSMD11 PSMD13 PSMD14 PSMD2 PSMD5 PSMD7 PSME1 PSME2 PSMF1 PTGDS PTGES3 PTGR1 PTN PTPA PTPN6 PTPRD PTPRF PTPRK PTPRM PTPRS PTX3 PURA PURB PVR PXDN PXYLP1 PYGB PYGL QARS1 QPCT QSOX1 RAB10 RAB11B RAB14 RAB1A RAB21 RAB27A RAB27B RAB2A RAB3B RAB3D RAB5C RAB6A RAB7A RABGAP1L RAC1 RAC2 RACK1 RAD23B RALB RAN RAP1B RARRES1 RARS1 RBBP9 RBL1 RBP4 RCN1 RCN2 RDX REG3G REPS2 RETN RFNG RGL4 RHOA RHOC RHOG RHOQ RMDN3 RNASE1 RNASE13 RNASE3 RNASE4 RNASET2 RNH1 RNPEP RO60 ROPN1 ROPN1B RP2 RPE RPL10A RPL11 RPL12 RPL15 RPL18 RPL19 RPL22 RPL23 RPL23A RPL27 RPL30 RPL31 RPL35 RPL4 RPL5 RPL6 RPL7 RPL7A RPL8 RPLP0 RPLP1 RPLP2 RPN1 RPN2 RPS12 RPS13 RPS14 RPS15A RPS16 RPS17 RPS18 RPS2 RPS20 RPS24 RPS25 RPS27A RPS3 RPS3A RPS4X RPS5 RPS6KA3 RPS9 RPSA RRBP1 RTN4RL1 RTRAF RUVBL1 RUVBL2 S100A10 S100A11 S100A12 S100A8 S100A9 S100P SAA1 SARS1 SBSPON SCFD1 SCPEP1 SCRN2 SCUBE2 SCYL2 SDC1 SDCBP SDCBP2 SDF2L1 SDF4 SEC23A SEC23B SEL1L3 SELENBP1 SELENOF SELENOM SELENON SELENOP SEMA3B SEMA3C SEMA3D SEMA3F SEMA4A SEMA7A SEMG1 SEMG2 SERPINA1 SERPINA3 SERPINA4 SERPINA5 SERPINB6 SERPINC1 SERPINF2 SERPING1 SERPINI1 SET SFN SFRP1 SFRP2 SFRP5 SH3GLB2 SIAE SIL1 SKIC8 SLC39A10 SLC39A6 SLC3A2 SLC44A1 SLC44A4 SLIT2 SLIT3 SLPI SMAD4 SMARCA5 SMIM22 SMOC1 SMOC2 SMPD1 SMPDL3A SMPDL3B SMS SND1 SNED1 SNRPD3 SNRPE SNX9 SOD1 SOD3 SORD SORL1 SORT1 SOSTDC1 SPAG11B SPARC SPARCL1 SPCS3 SPESP1 SPINK2 SPINT1 SPINT3 SPOCK1 SPOCK2 SPOCK3 SPON2 SPP1 SPR SPRING1 SRC SRGN SRP14 SRPRA SRPX SRSF1 SSR4 SST ST13 ST14 ST3GAL1 ST6GALNAC4 STAT1 STAT3 STEAP4 STIL STK24 STK26 STK39 STXBP2 SUCO SULT1A1 SULT2B1 SUMF2 SUMO4 SUOX SYNE1 SYT7 SYTL4 TAF15 TAGLN2 TALDO1 TAPBPL TATDN2 TBC1D24 TC2N TCN2 TCP1 TCTN3 TEX101 TFF3 TFPI2 TGFB1 TGFBR3 TGM2 TGM4 THBS1 THBS2 THBS3 THBS4 THSD4 TIMP1 TIMP2 TIMP3 TIMP4 TINAGL1 TJP1 TKFC TLE7 TLN1 TLR2 TM9SF2 TMCC3 TMED10 TMED2 TMED3 TMED4 TMED5 TMED7 TMED9 TMEFF2 TMEM132A TMEM132C TMEM59 TMPRSS2 TNC TNFAIP6 TNFSF10 TNFSF13 TNRC6A TOLLIP TOM1L2 TOR1A TOR1AIP2 TOR1B TOR2A TOR4A TPI1 TPM3 TPM4 TPP1 TPP2 TPST2 TPT1 TRAPPC2 TRIM67 TSN TSPAN1 TSPAN9 TSTD1 TTC13 TTC17 TTLL12 TTR TUBA1A TUBA1C TUBA4A TUBB TUBB4A TUBB4B TUBB6 TUFM TWF1 TWF2 TWSG1 TXN TXNDC16 TXNDC17 TXNDC5 TXNL1 UBA1 UBA5 UBA52 UBA6 UBB UBC UBE2D2 UBE2D3 UBE2H UBE2K UBE2L3 UBE2M UBE2N UBE2V1 UBE2Z UBR4 UBXN6 UCHL3 UFM1 UGDH UGGT1 UGGT2 UGP2 UMPS UPF1 USP14 USP24 USP5 USP7 UXS1 VARS1 VAT1 VCAN VCP VEGFA VEGFB VIM VLDLR VMO1 VPS26A VPS29 VPS35 VSIG10L VSTM2L VTN VWA1 VWF WARS1 WASHC1 WASHC3 WASHC4 WASHC5 WDR1 WFDC2 WFDC9 WNK2 WNT5A XPNPEP1 XRCC5 XRCC6 XYLT1 XYLT2 YES1 YTHDC2 YWHAB YWHAE YWHAG YWHAH YWHAQ YWHAZ ZFC3H1 ZG16B ZNF185 ZNF486 ZNRF2 ZPBP

Column: 41467_2025_63075_MOESM18_ESM.xlsx-Fig7A-Genes; 41467_2025_63075_MOESM18_ESM.xlsx-Fig7B-Genes
Genes (103): ACRBP AHSG ANO6 ANO7 ANPEP APMAP ATP6AP1 B4GAT1 BCAM BSG C1RL C2 CADM1 CD47 CD82 CDHR1 CEACAM1 CGA CLIC1 CNTN6 CPO CPVL CRISP3 CXADR DCN DKK3 DNASE2 DPP4 ECM2 ELSPBP1 ERAP1 EXT2 FCGBP FKBP10 GASK1B GDF11 GP2 GRN HHIPL2 HLA-C HRG IDS ITGAV ITIH4 IZUMO4 KCP KNG1 LAMA1 LIPH LTBP1 MFAP4 MFGE8 MME MMRN2 MPZL2 MUC15 NAAA NCR3LG1 NCSTN NPC2 NPTXR OSMR PCDH7 PDGFRL PLA1A PLA2G15 PLAUR PON3 PRELP QSOX1 RAB4B RNASE1 SBSPON SCARB2 SCGB2A1 SERPINA3 SHH SIAE SIDT1 SLC15A1 SLC28A3 SLC3A2 SLC44A2 SLC44A4 SLC5A1 SLIT1 SMPD1 SPACA1 SPINT4 SPPL2A STEAP4 SUMF1 SUN2 TGFBR2 TGM4 TMEM63A TMEM87B TSPAN13 TSPAN3 TSPAN6 TSPAN8 WFDC2 ZPBP
